Paper: PMC3287915
Gene lists read by software from the paper's tables and supplementary files (Rummagene). Names were converted to human gene symbols, whatever the organism studied; row order is not kept.

Column: 1753-6561-5-S9-S75.nxml--Gene
Caption: D has relatively good performance compared with the other subsets of multiple traits. Table **3**  Power to detect the causal genes on the latent liability at the 0.05 significance levelAKT3BCL2L11ELAVL4HSP90AA1NRASPIK3C2BPIK3C3PRKCAPRKCB1PTK2PTK2BRRASSHC1SOS2
Genes (14): AKT3, BCL2L11, ELAVL4, HSP90AA1, NRAS, PIK3C2B, PIK3C3, PRKCA, PRKCB, PTK2, PTK2B, RRAS, SHC1, SOS2
